Gene lists read by software from the paper's tables and supplementary files (Rummagene). Names were converted to human gene symbols, whatever the organism studied; row order is not kept.

Genes (8): CCL22 EBI3 CCL17 ITGB2 TNFRSF4 IL3RA CSF2RA IL2RG
Column: EXD-35-e70403-s001.docx-3-gene; EXD-35-e70403-s001.docx-4-gene

Genes (20): STAR CXCL10 IL1A CYP17A1 IL18 VEGFA CRHR1 HSD11B2 TAC1 POMC TACR1 NFKB1 CCL27 HSD3B1 HSD11B1 IL1B NR3C1 FKBP5 NTRK2 CXCL11
Column: EXD-35-e70403-s001.docx-5-gene

Paper: PMC13787956
